Source: Rummagene, which extracts columns of genes from supplementary tables. Genes are given as human symbols even where the study used another organism, and not in the table's order.

Genes (7): SQLE, HMGCS1, CYP51A1, MSMO1, LDLR, SCD, FADS1
Column: jci-134-173278-s163.pdf-2-Gene

Genes (11): MSMO1, LDLR, FDFT1, MYLIP, HMGCS1, SQLE, SCD, ABCA1, CYP51A1, FADS1, ABCG1
Column: jci-134-173278-s163.pdf-4-Unnamed_1

Paper: PMC11093600
